Paper: PMC8798878
Gene lists read by software from the paper's tables and supplementary files (Rummagene). Names were converted to human gene symbols, whatever the organism studied; row order is not kept.

Column: main.pdf-0-ATP13A3; main.pdf-0-ATP13A3_1
Genes (13): ALG11, FBN1, FBLN5, ERGIC1, ATP6V1A, ERC1, ATP6AP1, TSLIG3A, FBN2, FAM8A1, AGTR2, ATP1B1, ALG5

Column: main.pdf-0-ENSG00000133657
Genes (14): FBN2, ATP6AP1, ALG11, ATP1B1, ERGIC1, FAM8A1, FBN1, ALG5, TSLIG3A, XK, ATP6V1A, ERC1, AGTR2, FBLN5

Column: main.pdf-1-FKBP15; main.pdf-1-FKBP15_1; main.pdf-1-ENSG00000119321
Genes (17): ADAM9, BSG, AATF, BRD2, FYCO1, ACSL3, FKBP7, BCKDK, ACE2, ACE, ADAMTS1, G3BP1, G3BP2, MEPCE, ACADM, AAR2, AASS

Column: main.pdf-2-HOOK1; main.pdf-2-HOOK1_1; main.pdf-2-ENSG00000134709
Genes (17): ETFA, CEP135, GIGYF2, CEP68, CEP350, CDK5RAP2, CEP112, GTF2F2, HECTD1, CEP250, GRPEL1, ANO6, GLA, HEATR3, CEP43, GFER, CENPF

Column: main.pdf-3-DNAJC19; main.pdf-3-DNAJC19_1; main.pdf-3-ENSG00000205981
Genes (17): DNMT1, MTCH1, GGH, GPT, MRPS27, CD8A, MTARC1, DPP4, GRIPAP1, CD209, MRPS2, EDEM3, GPX1, MRPS25, MOV10, MRPS5, MPHOSPH10

Column: main.pdf-4-PCSK6; main.pdf-4-PCSK6_1
Genes (17): IL2RA, IDE, IL17A, IL17RA, PABPC1, PABPC4, PRKACA, PDZD11, PDE4DIP, IL10, PRRC2B, NPC2, NPTX1, SELENOS, PCNT, SPART, PRKAR2A

Column: main.pdf-4-ENSG00000140479
Genes (16): IL17A, IL17RA, SELENOS, PABPC4, PDE4DIP, PRKAR2A, NPTX1, PDZD11, IL2RA, PCNT, IDE, SPART, PRKACA, IL10, NPC2, PABPC1

Column: main.pdf-5-SLC6A19; main.pdf-5-SLC6A19_1; main.pdf-5-ENSG00000174358
Genes (17): POGLUT3, POLA2, POGLUT2, PLOD2, PLEKHF2, SIRT5, OS9, POLA1, PLEKHA5, SNIP1, SLU7, PKP2, PITRM1, POFUT1, HSBP1, SMOC1, PLD3

Column: main.pdf-6-SRP72; main.pdf-6-SRP72_1; main.pdf-6-ENSG00000174780
Genes (17): LARP4B, LARP1, INTS4, TUBGCP2, UBAP2, LARP7, PSMD8, UGGT2, IMPDH2, INHBE, TOR1AIP1, TOR1A, TYSND1, TUBGCP3, PTGES2, UBAP2L, TRIM59

Column: main.pdf-7-JAKMIP1; main.pdf-7-JAKMIP1_1; main.pdf-7-ENSG00000152969
Genes (17): TLE1, RAB7A, RAB8A, RALA, RAB1A, RAB5C, QSOX2, TLE5, TLE3, TM2D3, RAB14, SUN2, RAE1, RAB18, STC2, STOM, TMPRSS2

Column: main.pdf-8-POR; main.pdf-8-POR_1; main.pdf-8-ENSG00000127948
Genes (17): TIMM29, IL6, HYOU1, TIMM10B, PMPCB, ZDHHC5, ZC3H7A, USP54, THTPA, TIMM8B, TIMM9, PMPCA, RBM28, TIMM10, ZNF318, ZC3H18, ZNF503

Column: main.nxml--Input_term
Caption: database with the keyword COVID. The detailed table with external identifiers is provided in **Table 1**  The list of genes responsible for the COVID-19 with the identifiers obtained from GeneCards databaseENSG00000105127ENSG00000011243ENSG00000127914ENSG00000115486ENSG00000112159ENSG00000038274ENSG00000130513ENSG00000179562ENSG00000135968ENSG00000151338ENSG00000101752ENSG00000167110ENSG00000090615ENSG00000078369ENSG00000174021ENSG00000173230ENSG00000114745ENSG00000170458ENSG00000110104ENSG00000116871ENSG00000127452ENSG00000107669ENSG00000114023ENSG00000130713ENSG00000107371ENSG00000077348ENSG00000120699ENSG00000106462ENSG00000183020ENSG00000161203ENSG00000132842ENSG00000177917ENSG00000165527ENSG00000133657ENSG00000143153ENSG00000071553ENSG00000114573ENSG00000140092ENSG00000166147ENSG00000138829ENSG00000137414ENSG00000119812ENSG00000082805ENSG00000253710ENSG00000120697ENSG00000180772ENSG00000113719ENSG00000068912ENSG00000086619ENSG00000023318ENSG00000018510ENSG00000141756ENSG00000119321ENSG00000146834ENSG00000079150ENSG00000103507ENSG00000159640ENSG00000130234ENSG00000168615ENSG00000154734ENSG00000131043ENSG00000008311ENSG00000275700ENSG00000123983ENSG00000117054ENSG00000172270ENSG00000163820ENSG00000145907ENSG00000138757ENSG00000204256ENSG00000141867ENSG00000140545ENSG00000136261ENSG00000100350ENSG00000140564ENSG00000164008ENSG00000113083ENSG00000215251ENSG00000167283ENSG00000153015ENSG00000103018ENSG00000100243ENSG00000153936ENSG00000171004ENSG00000164733ENSG00000135047ENSG00000132693ENSG00000134709ENSG00000155393ENSG00000092148ENSG00000102393ENSG00000204120ENSG00000127554ENSG00000140374ENSG00000177119ENSG00000109519ENSG00000136861ENSG00000188342ENSG00000154240ENSG00000174799ENSG00000126001ENSG00000135837ENSG00000213066ENSG00000011523ENSG00000117724ENSG00000147533ENSG00000206503ENSG00000067560ENSG00000100292ENSG00000123815ENSG00000115295ENSG00000196126ENSG00000277972ENSG00000122966ENSG00000121940ENSG00000137275ENSG00000130309ENSG00000093010ENSG00000196591ENSG00000123989ENSG00000033100ENSG00000007923ENSG00000205981ENSG00000130816ENSG00000122140ENSG00000131368ENSG00000113048ENSG00000144029ENSG00000197635ENSG00000137409ENSG00000186205ENSG00000116406ENSG00000153563ENSG00000167701ENSG00000233276ENSG00000090659ENSG00000068400ENSG00000137563ENSG00000155363ENSG00000124383ENSG00000178105ENSG00000165732ENSG00000181852ENSG00000142156ENSG00000136485ENSG00000172992ENSG00000164182ENSG00000135930ENSG00000106682ENSG00000103363ENSG00000154582ENSG00000127463ENSG00000204386ENSG00000119638ENSG00000070770ENSG00000204435ENSG00000140577ENSG00000140479ENSG00000112115ENSG00000177663ENSG00000136634ENSG00000134460ENSG00000133104ENSG00000120509ENSG00000130723ENSG00000171246ENSG00000131871ENSG00000119655ENSG00000070756ENSG00000090621ENSG00000119912ENSG00000072062ENSG00000160299ENSG00000114302ENSG00000178104ENSG00000166788ENSG00000073060ENSG00000143653ENSG00000132581ENSG00000114767ENSG00000139697ENSG00000115310ENSG00000146648ENSG00000130255ENSG00000138792ENSG00000129460ENSG [...]
Genes (322): IDE, PMPCA, MAP7D1, ENPEP, DPP4, TIMM29, CISD3, NEU1, RRP9, GFER, PDZD11, RAB5C, FKBP10, NPTX1, FOXRED2, GOLGA7, MDN1, SEPSECS, DDX21, MOV10, POFUT1, HDAC2, CSNK2A2, LMAN2, SIGMAR1, ERC1, GIGYF2, NIN, EIF4E2, TUBGCP2, CWC27, ACE2, REEP6, CSNK2B, HLA-A, RAB8A, GCC2, CDK5RAP2, EZH2, SUN2, LARP1, IMPDH2, TIMM8B, TLE3, ADAM9, GNB1, ADAMTS1, SNIP1, PRRC2B, COQ8B, ALG11, NDUFAF2, MIB1, FKBP15, NUP210, BCKDK, BSG, GDF15, SRP19, FYCO1, PRKAR2A, UGGT2, UPF1, ACE, POGLUT2, FAM8A1, RBX1, GOLGA2, JAKMIP1, PLAUR, RAB7A, AKAP8L, OS9, LARP7, SIL1, NGDN, AAR2, CEP43, GTF2F2, UBAP2, SLC44A2, NUP62, EGFR, NUP54, RAB10, CTSL, PABPC4, TRMT1, DDX10, AP2A2, POR, NUTF2, GGCX, QSOX2, SLU7, HLA-DRB1, DNAJC11, VPS11, ATP6AP1, GNG5, NARS2, SELENOS, HMOX1, PKP2, AP3B1, PUSL1, POLA1, PITRM1, TOR1AIP1, PVR, TBK1, PPIL3, PLAT, USP13, EXOSC8, GPX1, UBAP2L, BRD2, TIMM10, INHBE, EXOSC3, RAB14, COLGALT1, USP54, CTSB, CLIP4, SCARB1, ATP6V1A, SLC25A21, TMPRSS2, CYB5R3, TSLIG3A, POLA2, TUBGCP3, PRIM2, TIMM9, VEGFA, HS6ST2, ATP13A3, MAT2B, IL2RA, EXOSC2, GOLGA3, BZW2, CD8A, ATP1B1, IL6, TOR1A, GPT, CEP350, RNF41, DNMT1, HOOK1, NGLY1, TARS2, CD14, FBXL12, POGLUT3, ALG5, RAB1A, RBM41, CEP68, SRP72, TMPRSS4, PSMD8, CEP135, VPS39, CIT, PRKAR2B, TLE5, CUL2, MPHOSPH10, FBLN5, TCF12, DCAF7, FKBP7, FASTKD5, FAM162A, LOX, NPC2, RALA, STC2, ZC3H7A, CHPF2, AGTR2, SMOC1, STOM, ERGIC1, RHOA, AKAP9, CD209, RTN4, FBN2, REEP5, PPT1, NAT14, GRIPAP1, TYSND1, EMC1, ANO6, SCCPDH, ZNF503, ERP44, FURIN, IL10, MRPS27, IL17RA, TM2D3, NUP88, GORASP1, ETFA, RIPK1, RPL36, TRIM59, RAB18, PCSK6, HYOU1, NUP58, GGH, ERO1B, RAE1, GLA, AP2M1, TIMM10B, IL17A, CRP, THTPA, RBM28, RAB2A, MRPS25, CEP112, EXOSC5, HS2ST1, PLEKHF2, CRTC3, KNG1, SLC30A7, YIF1A, CHPF, SLC6A19, AGPS, ACSL3, MRPS2, GRPEL1, HECTD1, HSBP1, INTS4, ARL6IP6, SAAL1, AKAP8, ELOC, CYB5B, DCAKD, COMT, PRIM1, G3BP2, AATF, NOL10, MFGE8, MIPOL1, ACADM, PMPCB, PLEKHA5, CENPF, MTARC1, PTGES2, PCNT, RDX, TBKBP1, NINL, MYCBP2, COL6A1, CCDC86, WASHC4, HEATR3, TLE1, PLD3, ZDHHC5, PLOD2, MRPS5, BRD4, NSD2, INS, FBN1, GCC1, G3BP1, EDEM3, LARP4B, NUP214, EIF4H, SPART, AASS, IL6R, PABPC1, ARF6, MOGS, SLC30A9, RAP1GDS1, SBNO1, ZYG11B, ATE1, ATP5MG, PDE4DIP, SLC27A2, CLCC1, DNAJC19, NUP98, ELOB, ZC3H18, PRKACA, SDF2, GOLGB1, ZNF318, CNTRL, CEP250, MTCH1, SRP54, ERLEC1, SIRT5, ITGB1, NEK9, MEPCE

Column: main.nxml--Symbol
Genes (323): PLEKHF2, POFUT1, INHBE, SLC30A9, PRKACA, PMPCB, TUBGCP2, EIF4H, MTCH1, PLEKHA5, TOR1AIP1, PABPC1, MRPS25, ERP44, CLIP4, RAB7A, REEP5, PRRC2B, INTS4, AKAP8L, SBNO1, COL6A1, BSG, BRD2, AATF, NGLY1, RRP9, CEP68, EDEM3, BZW2, SRP19, POR, MOGS, CTSB, GCC1, TIMM8B, RBM41, RBM28, CRTC3, ETFA, MIPOL1, CEP112, NUP54, DNAJC19, MTARC1, TYSND1, FKBP7, CD209, NUP58, AGPS, RAE1, ELOB, CD8A, GFER, LARP4B, KNG1, RALA, TMPRSS2, ACADM, UGGT2, G3BP1, MFGE8, HEATR3, MEPCE, BCKDK, SELENOS, CUL2, ATP6AP1, RPL36, SIGMAR1, ACE, PUSL1, ANO6, NUP214, SEPSECS, TUBGCP3, RAB14, SNIP1, PCNT, ACSL3, NARS2, PRIM2, MRPS2, DCAKD, HLA-DRB1, AASS, RNF41, PCSK6, VPS11, OS9, PSMD8, MRPS5, RDX, TIMM29, HOOK1, LOX, MRPS27, EXOSC3, SLC27A2, PABPC4, RIPK1, IL17RA, TIMM9, CHPF, EXOSC8, GORASP1, FBN1, ATP13A3, TM2D3, EXOSC2, RAB2A, ADAM9, AP2A2, CNTRL, PTGES2, VEGFA, DPP4, ATP5MG, GRIPAP1, GDF15, NEK9, MAP7D1, RAB10, TRMT1, FOXRED2, ZC3H7A, AGTR2, PPT1, CYB5R3, COQ8B, AP3B1, ELOC, GIGYF2, MPHOSPH10, ATP1B1, EZH2, LMAN2, SCARB1, FAM8A1, RAP1GDS1, COMT, NUP62, CEP135, FAM162A, FBLN5, CEP250, NAT14, CISD3, SAAL1, TOR1A, PMPCA, STC2, SLC6A19, GGH, PVR, RAB18, NDUFAF2, SMOC1, TIMM10, UBAP2, ERO1B, GOLGB1, IDE, ZC3H18, PLAUR, EIF4E2, CHPF2, NUP98, TLE1, HLA-A, CD14, SRP54, YIF1A, TIMM10B, SLC44A2, HMOX1, TMPRSS4, DDX10, SIL1, UBAP2L, ENPEP, CTSL, FASTKD5, ARL6IP6, GRPEL1, CWC27, ALG5, IL2RA, MDN1, HECTD1, NGDN, POGLUT3, CSNK2B, DCAF7, TLE5, CDK5RAP2, AKAP9, NOL10, CSNK2A2, WASHC4, AKAP8, BRD4, ARF6, FBN2, VPS39, TRIM59, LARP7, STOM, ZYG11B, POLA2, TSLIG3A, IL17A, GTF2F2, GNG5, PLOD2, ERGIC1, NIN, TLE3, QSOX2, DDX21, RAB8A, ERC1, NSD2, USP13, PRKAR2B, PPIL3, GPX1, SPART, SIRT5, INS, NINL, GOLGA2, NPC2, RBX1, ADAMTS1, PITRM1, GLA, CEP350, PDZD11, MOV10, MAT2B, GOLGA3, SRP72, RAB1A, ALG11, RAB5C, EXOSC5, IL6, POLA1, TBKBP1, NUP210, SCCPDH, FKBP10, ATE1, PRIM1, PDE4DIP, HSBP1, NUP88, IMPDH2, MYCBP2, GNB1, CCDC86, C1orf50, SLC30A7, GPT, RHOA, ACE2, PRKAR2A, CIT, REEP6, GGCX, PLD3, ZNF318, AAR2, ERLEC1, MIB1, ZDHHC5, COLGALT1, PKP2, UPF1, GCC2, USP54, HS6ST2, CLCC1, G3BP2, EGFR, HS2ST1, TARS2, ATP6V1A, CYB5B, CRP, ITGB1, SLU7, FKBP15, SDF2, GOLGA7, HDAC2, SLC25A21, EMC1, SUN2, FYCO1, TCF12, IL6R, FBXL12, CENPF, RTN4, POGLUT2, JAKMIP1, NPTX1, DNAJC11, FURIN, PLAT, NEU1, DNMT1, IL10, ZNF503, AP2M1, THTPA, HYOU1, LARP1, NUTF2, TBK1, CEP43

Column: main.nxml--Ensembl
Genes (322): PVR, AGTR2, SIGMAR1, GNB1, CLCC1, PLEKHF2, HOOK1, POGLUT3, SRP54, CISD3, CYB5R3, TCF12, IL2RA, ZNF503, HSBP1, ETFA, SRP19, EIF4E2, NUTF2, PSMD8, ERC1, CNTRL, CUL2, ERP44, CRP, LMAN2, MAP7D1, DNMT1, RAE1, ACE, POLA1, FBXL12, TMPRSS2, STC2, G3BP2, EXOSC3, C1orf50, TUBGCP3, SLC6A19, GRIPAP1, ITGB1, AATF, FAM162A, PRKAR2B, ATP6AP1, PCNT, FKBP15, AGPS, HS6ST2, RALA, STOM, ATP13A3, PLEKHA5, ARF6, TBKBP1, RAB7A, RPL36, PRKACA, VPS11, RBM41, AKAP8L, GORASP1, CD14, IDE, SPART, USP54, TMPRSS4, ATP1B1, SLC44A2, GOLGA3, GGH, NUP214, ARL6IP6, PLD3, PMPCB, GOLGA7, TRIM59, CD8A, INS, REEP5, USP13, MPHOSPH10, FBN2, NEU1, PMPCA, ERLEC1, AP2A2, SCARB1, TM2D3, NUP54, TARS2, TSLIG3A, MEPCE, TBK1, SLU7, CSNK2B, RTN4, FOXRED2, AP3B1, CRTC3, MTCH1, NPTX1, NUP98, ERO1B, LARP7, CEP350, GNG5, EXOSC8, POFUT1, NPC2, FURIN, TUBGCP2, HMOX1, RHOA, CTSL, NUP58, EZH2, CEP68, DCAKD, SLC30A9, CTSB, GPT, COL6A1, MFGE8, AP2M1, IL10, PKP2, RAB10, ATP6V1A, ZC3H18, HECTD1, TYSND1, RRP9, LOX, CEP250, ATE1, NOL10, SBNO1, FYCO1, AAR2, REEP6, TIMM10B, DNAJC19, PCSK6, TOR1AIP1, VPS39, SIRT5, CSNK2A2, CD209, RIPK1, PITRM1, SMOC1, ZYG11B, DDX10, NGLY1, GOLGA2, PABPC4, AKAP8, LARP1, EGFR, BRD2, THTPA, SLC30A7, ACSL3, DNAJC11, ZDHHC5, ENPEP, DCAF7, IL6, SAAL1, CWC27, PPIL3, BRD4, SNIP1, FAM8A1, LARP4B, CHPF, RAB14, PRKAR2A, SLC25A21, ALG5, ERGIC1, MIPOL1, UGGT2, CEP112, EMC1, NARS2, HLA-A, FBN1, GCC2, PABPC1, FKBP10, SRP72, RAB5C, MRPS27, HEATR3, IL17A, INTS4, MOGS, RDX, TLE1, CENPF, SELENOS, PUSL1, AKAP9, MIB1, PTGES2, TIMM10, COLGALT1, UBAP2, NUP88, BZW2, ACADM, NUP210, SUN2, UBAP2L, TLE3, NEK9, GCC1, TLE5, ANO6, POLA2, NUP62, POR, PRIM1, RAB1A, EDEM3, SIL1, WASHC4, FASTKD5, RAB2A, TOR1A, KNG1, ATP5MG, TIMM9, ELOB, NAT14, HDAC2, DPP4, COQ8B, ADAM9, SEPSECS, CIT, HYOU1, GTF2F2, SLC27A2, MTARC1, GIGYF2, CCDC86, TRMT1, SCCPDH, FKBP7, ZC3H7A, VEGFA, MRPS2, GLA, OS9, UPF1, ACE2, PLAUR, TIMM29, MAT2B, INHBE, RAB18, PDZD11, ADAMTS1, CLIP4, ZNF318, CEP43, CEP135, GFER, GGCX, GRPEL1, RAP1GDS1, ELOC, NSD2, IL17RA, BSG, RBM28, ALG11, BCKDK, MDN1, GPX1, MYCBP2, COMT, GOLGB1, EIF4H, G3BP1, EXOSC2, PPT1, MOV10, MRPS25, CHPF2, POGLUT2, JAKMIP1, EXOSC5, MRPS5, AASS, RBX1, YIF1A, NGDN, RNF41, NDUFAF2, PRIM2, PDE4DIP, CYB5B, HLA-DRB1, CDK5RAP2, QSOX2, IL6R, DDX21, PLOD2, IMPDH2, GDF15, HS2ST1, PLAT, NIN, RAB8A, SDF2, NINL, FBLN5, TIMM8B

Column: mmc09-05-9780323992275.xlsx-Sheet1-Name_of_the_receptor
Genes (7): IL6, VEGFA, DPP4, RIPK1, ACE, EGFR, HDAC2

Column: mmc09-03-9780323992275.xlsx-Sheet1-Common_Name
Genes (919): PLK4, MEN1, KIT, GNRHR, F2R, PTPN22, PPP2CA, PLAU, SAE1, HCAR2, C1S, SCN8A, PRKCD, GPR119, ACR, CISD1, SF3B3, MYLK, COXFA4, SLC47A2, HEXB, PDE4A, HDAC8, AGL, IGF1R, ACHE, ALOX5AP, LPAR6, CHRNA7, ATR, SLC18A3, AKR1B10, S1PR3, RNPEP, CYP11B2, TACR3, MIF, HTR6, CTRC, SIK1, DNMT1, CDK4, KDM5C, CHAT, CA3, PIK3CG, FNTA, KEAP1, PTPN2, EPHA4, SLC6A3, CCNE1, F3, SELP, SLC6A13, TYR, CDC42, DNTT, PPARA, MAPK10, PLEC, ATP6AP1, PRKCH, CCND3, SLK, FUT7, KCNK2, CNR1, CHRM4, THRB, ADORA2A, PGD, CXCR3, PPP5C, CAPN2, CHRM3, P2RY10, EPHX2, POLA1, IARS1, CYP27A1, CDK6, LPAR2, ABL2, PIP4K2C, WDR5, CYP1A1, PCNA, CDC25A, GPBAR1, DRD5, HCN4, RIPK1, FABP4, CA12, EP300, CDC25B, PAK1, MCHR1, PTGER2, ECE1, RXRA, UTS2R, LPAR5, HSF1, BACE1, SCN3A, MTNR1B, FOLH1, DCLK1, PTPA, MTOR, PLCG1, FFAR1, PIK3CD, PTGDR, HCN2, DPP8, PTAFR, PDE1B, PPP1CC, KDM1A, AHR, MMP3, F13A1, ESR2, CTSK, IDH1, NEK2, SGK3, MET, FES, PTGDR2, ALK, SLC22A12, CALM1, EPHA5, SPHK1, PDE4C, NLRP3, ADRA2A, MYLK4, CYP27B1, PLA2G4A, SLC18A2, OGFRL1, HTR7, PRKCA, JAK1, MAPK1, UGT2B7, OXER1, TAOK1, CACNA2D1, NT5E, ITGAV, TAOK3, GRIK2, ABHD16A, ADRB2, EPHA8, SERPINE1, MT-ND4, NPEPPS, THRA, REN, CCNC, HDAC11, RAD51, IL2, CDK5R1, FABP1, PGGT1B, SHBG, CASP1, OGA, CHRNA3, ACACA, GPR55, GLUL, MME, HAO1, PRKCG, PTK6, LDLR, EPAS1, HIPK3, SLC29A1, CHUK, GRM6, SLC5A1, ERBB2, HCN1, MAP2K2, CHRM5, HPN, PLA2G4B, ESRRG, GPR174, HIF1A, CYP2J2, EPHA6, HDAC1, BCHE, CTSB, FGFR2, OPRL1, TRPM8, ALDH2, SRD5A1, KDR, AKR1C1, KLKB1, LIMK1, LAP3, NFKB1, ATM, RARB, PLA2G2C, ADRA1A, PIM1, AR, POLK, STK16, CBR1, GPER1, LRRK2, QDPR, SLC6A7, NPY5R, HSD17B7, TRPV4, ODC1, DNM1, ENPP2, RPS6KA5, CXCR1, FGR, GRM4, LIPG, MC5R, LYPLA1, FABP3, HDAC5, CA13, EIF2AK3, HDAC4, ADCY10, MPO, CSNK2A1, TGFBR2, ROCK2, CTSG, PYGL, TRPV1, FGFR1, CD38, HCK, PLA2G7, NR1H2, MPI, HSD17B1, PRF1, CSF1R, PKN1, PI4KB, TSPO, ENPEP, GABRA1, CYP1B1, PDE4B, CAMK1, IDO1, TUBB3, EIF2AK2, SLC22A6, XIAP, MALT1, BDKRB1, KCNA3, CTBP2, CHRNE, YARS1, DRD1, ADAM10, ST6GAL1, PPM1A, CXCR4, ITGA2B, AKR1C3, GLI2, XBP1, EGLN1, PLA2G4C, MAPT, GSK3B, CDK2, FYN, KCNN1, STAT3, GRIN2B, LYPLA2, BMPR1B, EPHB6, SNCA, DPP7, SIRT1, OXSR1, ADRA2B, SRC, PLAA, BCL2A1, CNR2, NR1H3, DDR2, NEK11, AKT1, CSK, ABCB1, GART, TYK2, SLC1A1, PDPK1, TP53, CLK4, KLK1, GRK6, SI, FKBP1A, FKBP5, IKBKG, HSD17B2, RXRG, TNKS, ESRRA, NR1I2, SERPINA6, RPS6KB1, RAC1, PTGER3, MGAM, CTSH, HTR2A, EIF4A1, SLC5A11, HDAC7, NFE2L2, ADORA1, IL6, PAOX, F10, CLK2, GRIA1, PSMB5, SSTR2, PABPC1, CLK1, EPHA2, ESRRB, EIF2AK4, SYK, LCK, MAP3K1, GRIK5, EPHB1, STAT6, GABBR1, PTPRC, ACLY, RET, NOX4, SLC5A4, TAS2R31, TOP1, LSS, SLC6A5, PLG, CPB2, GRIN1, MAOA, PTGER4, TAAR1, MPEG1, CA14, FASN, CAMK2B, SIGMAR1, NTRK2, EPHB3, SLC6A11, TNF, PIK3CA, GRIA2, ABCG2, GABRA2, PRKCE, BRAF, HGFAC, RARG, DCLK3, TTK, PPM1B, ST3GAL3, CCR1, CDK1, SLC22A2, HSD11B1, HIPK1, MAP4K4, CDK19, PDCD4, FUT5, FAAH, UGCG, MMP2, PLA2G1B, NUAK1, SLC5A2, GSTK1, SLC2A1, POLB, HCRTR2, CDC25C, GRIK3, SLC16A1, F2RL1, FABP2, PPP2R5A, SLC6A12, PDE1A, NCOR1, DUSP1, MAP2K4, PHF8, BAD, ITGAL, TXN, TPMT, GRM2, EPHA7, GRM1, CYP51A1, GC, AURKA, KMT5A, FOS, APEX1, EGFR, TNNC1, ADORA2B, PREP, PSMB2, NR3C2, FPGS, DHODH, NR4A1, GFPT1, ACE, PTPN6, TLR4, TYMS, HSD11B2, EPHA1, BCL2L1, NAE1, NPC1L1, ERAP2, GPR18, HSP90AB1, NTRK1, DRD4, LGALS9, CFTR, HTR2B, HRH2, PIK3R1, CDK5, YES1, PTGS2, PDE4D, PGR, APP, GLRA1, PRSS1, KAT5, HPGDS, PTK2B, MKNK2, AVPR1A, MAP3K20, DAGLB, HCRTR1, PIN1, PSMB1, PTGES, FLT1, TDP2, NEK6, S1PR2, VAV1, SLC1A2, DPP4, GBA1, MC4R, RGS8, MAPKAPK5, GRM3, TESK1, PDE9A, PDE2A, RORB, LYN, CYP26B1, SELE, VEGFA, HNMT, SOAT1, ITK, F9, ADRA1B, AMY1A, CCKBR, ALOX5, GRB2, CYP1A2, SHH, MINK1, DAPK1, MRGPRX1, CA9, SSTR4, ERCC5, RARA, LDHA, PIM2, DNMT3B, PDE5A, CYP17A1, NR5A1, PFKFB3, PAM, DGAT1, CPT2, DUSP3, CA5B, DAGLA, EEF2K, SLC10A2, ADAM17, PTPRF, PTGER1, CACNA1C, BCL2, HRH1, CCL2, ADRB3, KCNA5, CACNA1G, MAOB, UQCRB, AVPR2, CES2, GRM8, DYRK2, HRH3, OPRK1, FTO, ST14, CAPN1, GHSR, LTB4R, SOAT2, ACKR3, ARAF, SSTR5, RAPGEF4, PTK2, KIF11, AXL, SCD, KCNN3, PRMT1, HTR1A, HTR2C, NR5A2, SIK2, TUBB1, ADRA1D, YWHAG, MSR1, ELAVL1, NOS2, PEPD, CYP19A1, ABHD12, CCR3, CPT1B, PTGIR, CCR5, TNK2, PLA2G10, VDR, GPR39, NMUR2, HSPA1A, PTPRS, HDAC2, PRKACA, PARP1, METAP1, GABRB3, BLK, XDH, KYNU, TTR, ALDH5A1, HEXA, PDK1, CMA1, GSTP1, TERT, GPR34, LTA4H, PLK1, CA1, ST3GAL1, MAPK3, CYP2C19, SLC6A2, ALDH1A1, RCOR1, CRHR1, LGALS3, RAP1A, ELANE, CACNA1B, PPARD, IL1B, CHRM1, GLI1, CTRB1, PTPRB, DYRK1A, KDM5A, JAK3, F7, FABP5, CHEK1, ARG1, RORC, RASGRP3, CPT1A, TBXAS1, S1PR4, MTNR1A, PPARG, NMBR, RBBP9, CHRM2, ACVR2B, CD81, TNKS2, HMGCR, CYSLTR1, PTGES2, GAA, TBXA2R, HDAC3, ABAT, ANPEP, HPGD, OXTR, CHRNA4, CYP2D6, GSTM1, ADRA2C, JUN, SLC47A1, METAP2, ITGB5, TOP2A, FKBP4, NOS3, PHLPP2, DAO, EDNRB, CCR2, CDK8, ERN1, S1PR1, PDGFRA, GPR35, LPAR4, RIPK2, PDE7A, GLRA2, FUT4, CCNB3, SLC7A11, DRD2, LPAR3, SRD5A2, GABRA3, CYP3A4, ALOX15B, MAP3K7, MAP4K5, GRM5, STAT1, CTSD, P2RX7, HTR1D, KLK2, STS, STK36, CTSV, MAP3K8, MAPK8, HSD17B3, BTK, PDE3A, SPHK2, CASR, AKR1A1, GRIN2A, HDAC6, PCSK7, NAAA, FRK, ATP12A, SLC25A20, ADORA3, CTSL, NR3C1, S1PR5, IMPDH1, CETP, NR1H4, HDAC9, MAPKAPK2, CSNK1G2, KCNH2, PRTN3, LANCL2, MAP2K5, GRIA4, PGF, CA5A, PRKCQ, GABBR2, MMP14, LNPEP, G6PD, SRMS, LIPC, TLR9, SLC13A5, SCN5A, CCNE2, MAPK9, HIPK2, TRPA1, SLC37A4, RXRB, NPY1R, CAMK2D, CYP2C9, AKR1B1, EBP, SREBF2, CCND1, RHOA, GPR88, TACR1, ALOX15, BDKRB2, KAT2B, FDFT1, PLA2G5, EPHA3, PLAT, ATP2A1, KDM2A, CYSLTR2, PIK3CB, CYP11B1, ABL1, TH, HIPK4, GSR, EPHX1, CASP3, CDC45, CYBB, HNF4A, ATIC, HTR1B, SQLE, SLC1A3, PSEN2, NQO2, DYRK3, GBA2, PSEN1, CYP24A1, INSR, MGLL, PRCP, RPS6KA3, ABHD6, AKR1C4, PTPN1, ABCC1, AURKB, RORA, SCN2A, ACP1, DHFR, SIRT2, HTR3A, CTSS, PDE3B, SLC6A4, EPHB2, INCENP, CES1, RAF1, FOXO1, GRIK1, PDGFRB, RBP4, MAP2K7, MMP1, AOC3, CA6, HDAC10, CA4, LGALS1, KDM4E, DHCR7, DPP9, C1R, PRKCB, KCNN2, COMT, ADRB1, MMP12, MC1R, OPRM1, SLC6A1, FLT4, EPHB4, F2, MAPK14, PPP1CA, SELL, MMP9, PNMT, TACR2, LIMK2, ALB, MAP3K9, MPG, SLC22A1, CYP26A1, DYRK1B, EDNRA, NR1I3, OPRD1, HTR5A, ESR1, TTL, GGPS1, PLA2G2A, HSP90AA1, AKR1C2, FEN1, RIOK2, ADCY1, FBP1, LPAR1, FAP, MMP13, SCN9A, TEK, ALOX12, DRD3, TDP1, PDE10A, IKBKB, CLK3, PARP2, SLC6A9, DDR1, GSK3A, GABRR1, NOS1, FLT3, TNIK, SLC7A5, PTGFR, LDHB, TXN2, JAK2, RELA, PLA2G2D, MCL1, GRM7, FUCA1, CA7, PTPN11, MC3R, MAP2K1, IMPDH2, GLO1, CA2, AURKC, ACACB, PTGS1

Column: mmc09-04-9780323992275.xlsx-Sheet1-Common_Name
Genes (532): CYP1A2, EGFR, ADRA2B, FGFR1, CA14, TSPO, HSD17B1, PTGS2, PPARG, GRIK2, NR1H3, YES1, MAP2K1, FABP5, MAOA, PLK4, PREP, IDO1, KAT2B, GRM2, CLK1, TTR, AKR1C2, MMP1, FABP2, ESRRB, LRRK2, SERPINA6, SLC6A1, SCD, PDE1B, PTGER3, OXSR1, NR1I2, MAP2K5, CYP27A1, DRD5, SREBF2, MAOB, LYN, NLRP3, ABL1, MKNK2, PRKCQ, EP300, TLR9, JAK2, IKBKG, NR4A1, RIOK2, SOAT1, SNCA, CSK, PTPN1, XIAP, HDAC3, SLK, EDNRB, IL6, NTRK2, PTPN11, NR3C2, PPP2CA, ALOX12, FABP1, CAMK2B, SLC22A12, FLT4, DNM1, AKR1C1, KDM2A, CYP26A1, CA2, BRAF, PDE9A, CA3, CYP2D6, PTPRF, TRPA1, MPG, LPAR5, TBXA2R, PABPC1, OPRM1, RET, DAPK1, DRD4, ADRB2, EPHB4, RPS6KA5, XDH, GPR35, ESRRA, SLC1A1, SLC18A3, DRD3, FKBP1A, SIRT1, PRKCG, GSK3B, SLC5A2, ATP12A, CYP3A4, PLK1, STS, DYRK1A, TNIK, HCK, PIK3R1, TLR4, PTPN6, NEK6, RBP4, JUN, CACNA2D1, PGGT1B, ADORA1, AMY1A, CDC25C, MMP9, KDM5C, F2, SRD5A1, NEK11, AVPR2, HIPK2, ADAM17, AKT1, CA13, BCHE, FFAR1, AURKB, PDE4D, CD38, IGF1R, IMPDH2, CYP19A1, CHRNA4, CDC42, SIK1, FOLH1, AR, PIM1, HTR2C, CDK2, SIRT2, EBP, MCL1, KDM1A, CDK1, IMPDH1, MC4R, OPRD1, PPM1B, POLB, DCLK1, PPP1CA, PRKCH, FGR, IKBKB, CHRNA7, GLI2, CHRM2, MAPK9, PYGL, CYP17A1, TNF, PPP5C, AKR1C3, DAO, OPRL1, PI4KB, PGF, UGT2B7, PFKFB3, SYK, COXFA4, LSS, LCK, RORA, CSNK1G2, CA1, P2RX7, PTGER4, CYP51A1, RXRB, ADRB3, LPAR3, CHRM1, CSF1R, TYMS, CA12, RBBP9, THRB, ABL2, KLK2, PPARA, MMP2, ADRA1B, CDK6, SRMS, HTR6, FLT3, ADORA3, RIPK2, MAPKAPK5, CHRM3, F10, ARG1, TRPV4, PLA2G5, INSR, HSD17B3, HCRTR2, HRH1, GABRA2, ABCC1, SLC47A1, FLT1, PRCP, ITGAL, MAPK1, DHODH, MPO, KIT, HRH3, CTBP2, ESR1, GABBR1, HDAC1, EDNRA, MAP2K4, GRM5, APP, PTGER2, MAP3K20, PRKCA, EPAS1, SLC18A2, PLA2G2A, PLG, ELAVL1, TRPM8, PPP1CC, SRD5A2, SLC22A2, HMGCR, GPER1, CYP1A1, HIPK3, ALK, HSP90AB1, HCAR2, CBR1, KCNN1, PPARD, TTL, ESR2, SERPINE1, HSD17B7, DDR1, HTR7, FYN, CDC25A, PCSK7, MAPK3, PIK3CG, ERCC5, PDE5A, IL1B, ADORA2A, SHH, AKR1C4, G6PD, PTGS1, CCR2, ADRB1, PARP1, MMP12, NOX4, CPT1A, PLAA, SLC6A2, SAE1, FOS, SLC2A1, CYP2C9, HRH2, MAPK10, KCNH2, FABP4, ADRA2C, CA7, STK36, TYK2, LPAR6, DHCR7, PLA2G10, STK16, PLA2G2C, PSEN2, FABP3, AXL, TYR, PTGIR, TRPV1, HTR1A, PTGES, AURKC, SRC, OGFRL1, CD81, RXRA, LTA4H, MGLL, FRK, CTSH, SLC16A1, PDPK1, AHR, BMPR1B, HIF1A, PRSS1, TACR1, TAS2R31, CHRNA3, NUAK1, HIPK1, CYP24A1, KDR, CHRM4, FOXO1, PHF8, CA4, AKR1B10, PSMB5, CAPN1, ALOX5, TAAR1, SLC1A2, ERN1, TNKS2, LPAR2, RXRG, ODC1, ALOX15, MTNR1B, CTSD, ALDH2, FAAH, CTSK, MAP3K7, SLC6A12, PGR, DRD1, HSD11B1, TOP1, MAPKAPK2, KCNN2, AKR1A1, TNK2, PTPN2, SIGMAR1, PDCD4, EPHX2, EPHB6, KCNN3, RIPK1, SIK2, CDC45, MET, CDK19, GRIN2A, CNR1, CYP2C19, CYP26B1, SGK3, ARAF, ACE, HNF4A, PKN1, TNKS, CTSL, DDR2, MAP2K2, KCNA3, RELA, CAPN2, HTR2A, STAT3, LPAR4, BLK, CA5A, FGFR2, CYP1B1, PAK1, CES2, RAC1, PTPRS, NR1H4, FNTA, NQO2, ACP1, CA5B, TOP2A, HDAC8, MMP13, GSTK1, MAPT, PTGFR, OPRK1, BCL2L1, TESK1, CDK5R1, CTSB, SQLE, CHRM5, CTRC, DCLK3, HSD17B2, GRIK1, SOAT2, VDR, DRD2, SLC6A5, HIPK4, SLC22A6, PLA2G1B, AKR1B1, MAP4K5, BACE1, GLUL, ADRA1D, LIMK1, PTAFR, KDM4E, ACHE, HTR2B, CCNB3, PDGFRB, APEX1, CDC25B, LIMK2, FES, ADCY1, KLK1, MPEG1, GLI1, POLA1, KMT5A, PTGER1, HTR5A, PTK2, JAK3, RAF1, PTPRC, ERBB2, CYP2J2, CAMK1, MYLK4, LPAR1, CNR2, ELANE, CACNA1B, MYLK, DPP4, GSTM1, MMP3, ST6GAL1, NOS2, HDAC2, DYRK1B, NPC1L1, TACR2, CES1, SLC25A20, CSNK2A1, FUT7, ABCG2, MTNR1A, NOS3, LTB4R, SLC6A3, ABCB1, SHBG, PAM, TGFBR2, FEN1, SCN9A, TUBB1, LYPLA1, CCR5, VEGFA, SSTR4, CALM1, CXCR1, NR1I3, F3, GPBAR1, EIF2AK4, SLC6A4, PDGFRA, CA9, PRKCD, ADRA1A, DYRK2, MCHR1, PRKCE, CA6, LYPLA2, CDK8, MINK1, CFTR, THRA, GLO1, TDP1, GRK6, ACVR2B, HCRTR1, PNMT, TERT, PTK6, ADRA2A, NR1H2, HSD11B2, RORC, CLK2, NR3C1, HAO1, HDAC6, FDFT1, NEK2

Column: mmc09-02-9780323992275.xlsx-Dataset_Common_Receptors-Name_of_dataset_Common_Receptors; mmc09-02-9780323992275.xlsx-Dataset_Common_Receptors-Unnamed_3
Genes (13): HDAC2, CTSL, VEGFA, DPP4, IMPDH2, SIGMAR1, RIPK1, PABPC1, ACE, POLA1, IL6, EGFR, CTSB

Column: mmc09-02-9780323992275.xlsx-Transcription_factor-Analysis_Transcription_factor
Genes (81): POU6F1, HOXA7, HOXC6, SPI1, ASCL2, HNF1A, MAF, MYC, JUN, CEBPD, SPDEF, TCF3, CTCF, RXRA, NR1H3, HOXB4, TCF12, RREB1, FOXD3, SOAT1, EGR1, HOXB7, ZBTB14, ARID3A, JUND, NFE2, LHX8, TBX5, PRRX2, RARA, FEV, REST, HOXB6, MAFB, RFX1, ESRRA, BACH1, PATZ1, TFAP4, NFYA, POU2F1, JUNB, EHF, HNF4A, ETV7, PPARG, TBXT, KLF7, ELK1, NR4A2, SP1, ETS1, RAB40B, TGIF1, NANOG, POU5F1, NFIC, SP4, RUNX2, ZBTB18, HENMT1, GABPA, ZNF513, LHX3, INSM1, FOSB, STAT1, YY1, HERPUD1, ELF1, NRF1, HOXA3, NR5A2, FOS, ONECUT1, E2F1, MEF2A, ZNF143, NHLH1, ESR1, MEIS2
